Paper: PMC12794810
Source: Rummagene, which extracts columns of genes from supplementary tables. Genes are given as human symbols even where the study used another organism, and not in the table's order.

Column: v1.xml-Table_1-Disorder; v1.xml-Table_2-Disease
Genes (6): MTR MMACHC MMAB MMAA MMADHC MTRR

Column: v1.xml-Table_1-Gene
Genes (9): MMACHC MMAA LMBRD1 MTRR ABCD4 MTR MMADHC MMAB HCFC1

Column: v1.xml-Table_2-Gene
Genes (8): MMACHC MTR MMAA MMADHC MMAB MTRR ABCD4 LMBRD1
